Paper: PMC6966109 (part 1 of 2)
Source: Rummagene, which extracts columns of genes from supplementary tables. Genes are given as human symbols even where the study used another organism, and not in the table's order.

Column: Supplementary_Data2.xlsx-DownPathway2Gene-QueryID; Supplementary_Data2.xlsx-DownPathway2Gene-Symbol; Supplementary_Data2.xlsx-DownGene2Pathway-QueryID; Supplementary_Data2.xlsx-DownGene2Pathway-QuerySymbol
Caption: analysis revealed that the upregulated DEGs were significantly enriched in the ‘PI3K-Akt signaling pathway’ (**Table SII**)  Supporting Data
Genes (194): TXNRD2 RPS12 EPHA1 RPL11 MUC5B RBX1 PRKAR1B CST3 AK8 RPL4 NDUFB6 DAPK3 NDUFB7 NDUFS8 RPL23A CDC26 MRPL14 MIF UGGT2 RPL13A NPC2 GNPTG NTSR1 TXNL4A PTPRN RPS16 ASGR1 POMC GALNT16 MGAT4B ATR USE1 RPS27A TRADD RPS19 GUK1 MCM7 CD99 RPL35 FBXO2 NDUFB2 MPG RRAS IL15 NOP53 ELOB RPS3A COX4I1 RPL7 RPL21 VPS28 GPX1 POLE4 AP2S1 DCXR PABPC1 RPL3 CFD MYL6B INHBB GPX4 FGF14 UBXN6 GNG11 RPP21 NME3 NDUFA11 EXOSC4 CDKN2A RPS20 TIMP1 BLVRA HDDC3 RAMP1 RPS8 RPS5 EIF4EBP1 NME2 TPM2 BBC3 RPL18 RPS2 MRPL11 SNRPD2 B3GALT4 NUDT7 ELANE TAF10 RPS14 COXFA4L2 POLR2I TUBA8 BAD HSPB1 PHPT1 CBR3 RPL12 RPL10A NXF1 NAPSA RPL30 RPS13 CDKN1C ATP5PD RPL39 PTTG1 COX6A1 FLT3LG ANAPC11 RPL29 GP1BB RAMP2 TSPO CCR10 MPST PRDX5 MAD1L1 CLTB CPSF1 GAMT FGFR4 NVL COP1 DPM3 FBL RPLP2 NEFL RPS25 PPP1R3F NUPR1 SOCS1 PMM1 B3GAT2 POLD4 GSTO1 NRG4 UBE2S RPS11 EEF1D CTSK POMP PXMP2 RPL28 PYCARD DGUOK SNRPB ISG15 HSPA8 RPS15 ATP5F1D MRPL23 DTYMK SLC5A5 CTU1 RPS7 PSMB3 RPL32 RPS21 RPS10 VEGFB RPL9 LSM3 RPL8 RPP25L ASPSCR1 ECI1 LSM4 TNFSF12 PGLS SREBF1 GPC3 COX7A1 NDUFB11 RPL17 UCKL1 RPL41 UBA52 CLTA SSR4 RPL13 LAMTOR5 VAMP5 TAS2R20 RAC3 RPL36 RPS26 RPL18A ACOX2 TMSB4X UQCR11 ENDOG RPL34 RPS9 RPL24

Column: Supplementary_Data2.xlsx-UpPathway2Gene-QueryID; Supplementary_Data2.xlsx-UpPathway2Gene-Symbol; Supplementary_Data2.xlsx-UpGene2Pathway-QueryID; Supplementary_Data2.xlsx-UpGene2Pathway-QuerySymbol
Caption: analysis revealed that the upregulated DEGs were significantly enriched in the ‘PI3K-Akt signaling pathway’ (**Table SII**)  Supporting Data
Genes (373): CASC3 CYP19A1 AFF1 IARS2 NCOA1 AOC3 GALNT7 TAF1 MEIS1 CTNNA1 ZEB2 CYFIP2 NCOA3 ACER2 HERC3 SPTLC3 ATF6 COL5A1 IQGAP3 NOTCH1 PRKCA GAPDHS EIF4G1 CIITA SLC12A2 ABAT CADM3 APAF1 ID4 MED1 EDA2R ACSS3 DOCK1 HSD17B12 SORD OR2A1 NSD1 CACNA1C HSPA4L XIAP IL1RAP TIAM2 UBE3C HS3ST3B1 P2RX1 INSRR EME2 TTN ITGA1 KIF23 PTK2B MAGED1 SEMA4G DNAH1 IGF2R PDHX CERS6 REV3L NFATC3 EGFR PRKACB NNT RAG1 DAPK1 CCR7 EIF2AK2 COL18A1 NEU3 BCL6 UBR4 RFC3 ITGB3 ABCC1 VCAN COL27A1 MAPK14 DIAPH2 MLXIP HMGA2 TLR4 EDEM3 RXRA TAOK1 NFKBIZ SMG1 NSF SLIT2 FGFR3 OSMR PGAM2 LAMA2 REL ABCC10 ERBIN CDK14 PCCA TCF7L1 MMP16 NEO1 PNPLA3 KCNB1 XPOT MSH3 RNF125 CASP10 DYNC2H1 PHKB COL3A1 CLDN18 EEA1 BCR STIM2 ITPR3 PVR DNAJC5 DICER1 GALNT10 GLCE SCTR SGMS2 ARHGAP5 ITGA2 ATP7A RASA2 ATP6V0A1 ZEB1 DNM1 MED12 ROCK2 PSMB7 RORB ABL1 UGCG BDKRB2 PPP2R3A NFAT5 PTPRM NLK UST ITGA6 MAGI3 AP4E1 LEPR SLC16A2 GCNT4 JAM3 PDE5A PAK2 PSD3 MAP3K3 TTF2 PDE3A MAP3K20 ACSL3 POLR1A KAT2B FARP2 P2RY1 MARS2 ITPR1 LTBP1 PTPRF PPP2R5E KSR1 ITCH MDN1 AP2B1 XYLB ATG16L1 MALT1 TNC SLC36A1 JAK2 PIKFYVE PCYT1A CBL OAS3 ERCC4 GUCY1A2 MOB1A EPB41L1 CHAD LARS2 PKN2 ITGA4 EIF2AK4 NLN HSPG2 RASAL2 RB1 MSI2 GAB1 MAN2A1 UNC13B RPTOR TEAD1 INHBA NF2 IL13RA1 ABCD2 GPHN GALNT4 CHST11 SYT1 DNAJC3 BRCA2 SUFU HOMER1 TXNDC5 PRKDC MSH6 IL17RB PDE7B TAF4B DNM1L NOTCH2 SEC24B SLC30A1 CRTC3 COL12A1 TGFBR1 H3-4 HACD2 MGRN1 MT-ATP8 SF3B3 SCD CAB39 FBXW8 GP1BA UBE4B CYP7B1 KMT2E DLAT UBA1 MBTPS2 ENTPD5 BMPR1A MED13L TLR3 EDNRA MTREX SOS1 ADIPOR2 XRN1 BIVM-ERCC5 RPS6KB1 PBX1 ABI2 CD2AP PLCE1 EPN2 COL4A2 PLIN1 POLR2A BMPR2 MPDZ HSP90B1 PLCD4 KMT2D MT-ND4L DAAM2 NUP107 CPS1 TG SH3BP2 POLR3F PAFAH1B1 NLGN1 IGF1R ARHGAP10 SLC8A1 MAPK8IP3 PIAS1 BIRC6 GTF2I DDX46 SOAT1 ABCC2 MAPKAPK2 SENP2 RARA PPP2R5A CD37 LDLR HGSNAT APC AK4 TAS2R5 LTB4R2 GNG2 CD46 AFDN AHCYL2 GHR RBM25 CNOT6 WDR43 ATP2B4 ERC1 B3GLCT SLC24A1 RGL1 PANK3 UNC5B EHMT1 PRKCE FOXO3 BTRC TAB2 LRP1 MTR VCAM1 POLA1 ATM TNFRSF1B HIF1A RCOR1 FOSB DLG3 CYP2D6 AP2A1 EXOC4 HS2ST1 EIF5 SYNGAP1 PLCB1 IRAK3 SEMA3F MDM4 PLCG1 NFKB1 ENPP1 UGGT1 GANC CA5B MT-ND5 BMP2K STIM1 NPAS2 TPCN2 KCNQ3 CFLAR KMT2C CDC14A USP8 RAB31 SCP2 TNXB CHST15 PFKM POLK TLR6 DNM2 ZFYVE9 IL17RA ALDH1L2 ARHGEF12 LMO7 RIMKLB MGAT5 ADCY7 WASF3 AFG2A SRGAP1 INPP4B GLS2 HERC1 TREH ZBTB16 STXBP1 SCN7A TCF7L2

Column: etm-19-02-1017.nxml--Unnamed_0
Caption: Each reaction was performed in triplicate. The primers used for qPCR are presented in **Table I**  Primer sequence for reverse-transcription quantitative PCRGeneRPL17RPL39ROCK2CYFIP2FGF14PPP2R5EVEGFB
Genes (7): VEGFB PPP2R5E CYFIP2 FGF14 ROCK2 RPL17 RPL39

Column: Supplementary_Data3.xlsx-DownGO2Gene-QueryID; Supplementary_Data3.xlsx-DownGene2GO-Table_SIII_Gene_Ontology_analysis_of_the_biological_process_of_the_differentially_expressed_genes
Caption: regulatory factor 1, mediator complex subunit 12 and bone morphogenetic protein receptor type 1A (**Table SIII**)  Supporting Data
Genes (378): PYCARD DRAP1 MDP1 NMB RGS10 LSM4 MUC5B RPL29 RPL12 BGLAP COMMD6 HIGD2A MEA1 SVBP LAMTOR1 POMP RPL32 DTYMK FDX2 IFI6 PHLDA3 PRKAR1B ATP5F1D RPS3A PSMG2 AP2S1 FGFR4 GPX4 RPS25 RPS14 RPL3 PPP1R3F BAD CCDC85B NME2 RRAD SCAND1 INTS11 NRG4 SLC5A5 RPS15 PTRHD1 RPL8 C1QL1 LSM3 MRPL11 GJC2 SELENOM FBXO2 EXOSC4 EMC7 RSPH9 ENDOG ZNF775 PHB2 MRPL23 RAC3 DYNLT1 RAB4B ELOB GUK1 MACROD1 AK8 RPL18 TAF10 DAPK3 DGCR6 CRIP2 GNG11 CBX5 RPL34 BLVRA DPCD COP1 NPC2 RPS20 LAMTOR4 CFDP1 NTSR1 USP50 NXF1 PITX3 SIVA1 PHPT1 MCRIP1 GPX1 GADD45GIP1 CHCHD5 SSNA1 PTRH1 S100A10 RPL30 NAPSA FBXL15 IGFBP6 NUDT7 FBL ZP1 DCXR ZNHIT1 CLTA ATR SSR4 BACC1 ARHGEF39 MIF DBP TXNRD2 CD320 FNDC5 IGFBP2 RPL21 RPL9 NAT14 PNKD RPL13A CFD RPL4 TUBA8 HDDC3 HSPB1 RPL24 NENF CASKIN1 SOCS1 ELANE TPM2 DTNBP1 ZNF688 POLD4 PUSL1 B3GAT2 RPL39 TNNT3 ASGR1 ASPHD1 RPS11 RPS10 GAMT ALKBH7 RPL23A PTTG1 ASPSCR1 GLIPR2 UBE2S JOSD2 UCKL1 GNPTG PACSIN3 B3GALT4 BOP1 ACKR4 CLEC3B SAA1 ECI1 VAMP5 NDUFB2 EIF4EBP1 CST3 RPL17 ZNF444 NDUFA11 RPS8 SATL1 MPST CDKN2A ZGLP1 TPGS1 RPS12 INKA1 FKBPL DNPH1 DNLZ COMMD1 PMM1 TMUB1 PFDN4 RPL18A RPLP2 NVL DDAH2 NEFL ANAPC11 TRADD SDHAF1 CLTB NDUFS8 UGGT2 SLIRP S100A13 METRN MYL6B CD99 CTU1 UBXN1 NSMCE1 MGMT EEF1D TNFSF12 POLE4 POLR2I CPSF1 PRELID1 MFAP2 CLEC11A CDC26 MANF EDF1 HSPA8 CITED1 MAD1L1 GALNT16 BBC3 SNRPB PSPN RPL11 TXNL4A SMCO4 PRDX5 MXD3 UBA52 USE1 COX4I1 PDPN S100A4 ANKRD11 RPS21 SARNP NEDD8-MDP1 CRABP2 RAMP2 ETV2 SELENOH CAPN12 GNB1L RPS5 ARF5 UCN ADISSP ATP5PD RPL35 GP1BB ISG15 CDKN1C BRMS1 DPH7 FGF14 RPS7 TRAPPC6A GSTO1 VEGFB TUFM WFDC3 TSR3 TMEM147 NME3 PMF1 DDX54 RPL41 PHLDA2 LAGE3 RPS13 PLPPR3 MRPL54 UBL5 BOLA2B ARL6IP4 PXMP2 NDUFB7 CAVIN3 PTPRN CORT PDZD7 ZNF593 FLT3LG CYP4B1 TMSB4X MIEN1 ACOX2 TSPAN10 CBR3 RPP21 PCSK1N TSPO LAMTOR5 RPL28 DGUOK ZNF581 BBLN NOSIP NEDD8 CTSK RNASET2 A1BG IFITM10 RBX1 ANG POMC HABP4 SIX2 COMMD4 UBXN6 KLHL41 MRPL41 PPP1R14B INHBB TRAPPC5 TPPP3 IL15 NDUFB11 CHCHD1 RAB34 MGAT4B ZNF784 SNRPD2 RRAS TIMM13 WLS NOP53 SAP30 RPL10A HINT2 PTGDR2 COX7A1 RPS16 UQCR11 SMDT1 PHTF1 RPS2 SREBF1 MCM7 PIEZO1 RPS9 DPM3 COX6A1 ETFB ERI3 C2orf81 RGCC UBE3D TAS2R20 VPS28 PABPC1 TIMP1 CCR10 TPT1 RPL13 MRPL14 RPS19 RAMP1 EPHA1 NPW JTB COPZ2 NUPR1 AURKAIP1 NUDT1 NDUFB6 TMSB10 TNNT1 PSMB3 PTMS RADIL OPN1SW ISOC2 RPL36 MPG CUEDC2 GPC3 NFKBIL1 ZNF358 NPFF PGLS CITED4 RPS26 ZNF771 RPL7 RPS27A

Column: Supplementary_Data3.xlsx-DownGO2Gene-Symbol; Supplementary_Data3.xlsx-DownGene2GO-Unnamed_1
Caption: regulatory factor 1, mediator complex subunit 12 and bone morphogenetic protein receptor type 1A (**Table SIII**)  Supporting Data
Genes (379): SARNP EMC7 UBL5 RSPH9 MRPL54 MRPL14 FBXL15 TXNRD2 PRDX5 ZNF775 DPH7 MGAT4B MANF RAMP1 BOP1 UBE3D ELANE GNB1L CRABP2 CTSK INTS11 RPL28 DTYMK GLIPR2 PABPC1 POLD4 IGFBP6 FBXO2 KLHL41 DNLZ UBXN6 GJC2 PHLDA3 DTNBP1 SNRPB RPL23A NAPSA NTSR1 MCM7 DPCD RPL21 USE1 COX4I1 ALKBH7 RPL17 ANG TPGS1 SVBP TSPAN10 GALNT16 UQCR11 CD320 PHPT1 RPS10 SAP30 SELENOH DPM3 RPL13 NEDD8 BRMS1 RPL30 TPM2 NDUFB2 RPL12 ASGR1 CLTA HSPB1 PHLDA2 GNG11 COMMD4 PRELID1 S100A10 S100A13 BGLAP EEF1D RGS10 COMMD1 PDZD7 COPZ2 ASPSCR1 NDUFS8 LAMTOR4 MYL6B USP50 TNNT3 RAB34 PRKAR1B TXNL4A COX7A1 PSPN RGCC DGUOK LAMTOR1 BBC3 AK8 ZP1 ARF5 RPL36 SREBF1 FBL MPG RPS14 ZNF444 PTRHD1 PTPRN CRIP2 RAC3 ZNF771 GPX1 CHCHD5 DAPK3 UBE2S RPS5 RPL11 COX6A1 A1BG SLC5A5 ACKR4 ASPHD1 MRPL11 NEDD8-MDP1 BBLN TMSB10 B3GALT4 SSR4 SATL1 METRN CCDC85B ERI3 NRG4 RPS2 POMP HABP4 CPSF1 RBX1 RPS12 RPS13 PXMP2 MXD3 SSNA1 MACROD1 SNRPD2 RPS7 CFD PTRH1 PMM1 SOCS1 RPL9 FGF14 COMMD6 ZNF593 PSMG2 MIF SCAND1 VAMP5 VEGFB LAGE3 ETFB C1QL1 NUDT1 TIMP1 RPS11 FLT3LG NDUFB6 PGLS GP1BB TMUB1 MRPL41 RAMP2 SIVA1 RPL10A MIEN1 TNFSF12 TPPP3 GPX4 RPS8 CCR10 MGMT RPL18A ISOC2 RRAS BOLA2B PNKD CHCHD1 NDUFB7 RPS27A TUFM HIGD2A SMDT1 ADISSP CD99 SELENOM RNASET2 MFAP2 PLPPR3 TRAPPC5 CORT CLEC3B CAPN12 RPS25 POLE4 PMF1 NXF1 ATP5F1D MDP1 NVL JTB PTGDR2 CST3 CUEDC2 IL15 GPC3 CFDP1 SLIRP PHB2 ARHGEF39 AP2S1 IGFBP2 MPST NMB ZNF581 WLS RRAD AURKAIP1 RPL3 PSMB3 GSTO1 ECI1 INKA1 PYCARD SIX2 ARL6IP4 FNDC5 NME3 ZNF358 GADD45GIP1 RPL7 SMCO4 ENDOG PUSL1 MUC5B BLVRA ETV2 WFDC3 CITED1 NENF TNNT1 CDKN2A CDKN1C CYP4B1 ANKRD11 NOSIP RPP21 CBX5 CLEC11A TUBA8 RPL18 EIF4EBP1 TPT1 VPS28 CAVIN3 NAT14 ELOB OPN1SW B3GAT2 GNPTG DNPH1 DCXR TSPO ANAPC11 DBP MCRIP1 NME2 RPL41 ISG15 CASKIN1 NUDT7 LSM3 UCKL1 LSM4 MEA1 CBR3 LAMTOR5 TAS2R20 EXOSC4 TRADD RPS20 DGCR6 BACC1 RPS15 NDUFA11 TRAPPC6A ZNF688 HDDC3 RPL4 DYNLT1 TAF10 MRPL23 RPL34 EDF1 BAD GAMT SAA1 NPW CITED4 TMSB4X RPLP2 DDX54 PDPN PIEZO1 PITX3 ATR TIMM13 C2orf81 PTTG1 UGGT2 PPP1R14B RAB4B CDC26 DDAH2 UBXN1 RPL24 SDHAF1 UCN RPS26 RPL39 RPL35 ZNF784 RPS21 MAD1L1 PPP1R3F RTP5 ACOX2 RPS16 TMEM147 RPL29 NPC2 POMC RPS19 UBA52 POLR2I ZGLP1 NPFF RPL32 INHBB FDX2 PFDN4 HSPA8 NDUFB11 RPL8 PCSK1N CLTB GUK1 FKBPL RPS3A EPHA1 HINT2 FGFR4 CTU1 RPS9 IFITM10 PACSIN3 IFI6 RADIL DRAP1 PTMS ATP5PD TSR3 NUPR1 NEFL NFKBIL1 JOSD2 ZNHIT1 NSMCE1 COP1 RPL13A S100A4 PHTF1 NOP53

Column: Supplementary_Data3.xlsx-UpGO2Gene-QueryID; Supplementary_Data3.xlsx-UpGene2GO-QueryID
Caption: regulatory factor 1, mediator complex subunit 12 and bone morphogenetic protein receptor type 1A (**Table SIII**)  Supporting Data
Genes (967): BBS9 ZNF638 AKAP7 PCDHGB2 SUZ12 SYT14 FRAS1 KMT2E DYNLT2 USP20 MAPKAPK2 ATP6V0A1 GIGYF2 BRPF3 SOS1 GPR157 HMCN1 BAZ2B FAM120B ZNF493 ABCC2 ATF6 SLAMF8 ABHD2 PPP2R5A CHD7 ABTB3 WIPF2 NPAS2 FARP1 WRN PPP4R2 AHR LTB4R2 RGL1 KLHL2 SPAG17 RIMOC1 ATRN NAA16 RBP5 PLCD4 TAS2R5 FAT4 RFX7 TCF7L2 CRACR2A ZNF134 CASP10 CAPN5 GOLGA4 SRCAP TBC1D14 ZMYM4 KIF27 AOC3 SAMD4A ATG16L1 ACSL3 DIP2B E2F7 KDM1B JAM3 KNL1 ID4 CTNNA1 JMY KMT2D ARHGAP32 ASB7 PCDHGB7 RBMS3 SOX5 ATM ATP7A CLCN5 IPO5 RNF11 RNF213 ZNF518A UHMK1 NRIP1 SCD DDHD2 MSI2 DIAPH2 RPGRIP1L TRIM24 RNF125 ADAMTSL1 ZNF41 ASXL2 ZNF597 UBAP1 PTGFRN RNPC3 SOAT1 PRKCA CHD6 SLFN5 KIF23 KSR1 NFIA MT-ND5 CD2AP CA5B FITM2 ZNF570 TSSK4 KAT2B ASB16 IFT56 GNG2 ZMIZ1 TNKS2 MARK2 BSN TNS2 CAMSAP2 DOCK1 KIAA0586 ZNF844 ADAMTS12 ERC1 PANK3 NLK ATP8B2 MAP3K20 DNM1 SACS TPCN2 DST UNC5B MICAL2 ARID1B XRN1 KDM7A GLS2 UBR7 SLC30A1 CYP19A1 CMTM1 ZFC3H1 MAP3K3 ERLIN2 TTC21B FOXO3 GHR ZFYVE9 RABGAP1 ADIPOR2 PDXDC1 KCNRG PHLDB1 XPO4 PDE4DIP HSDL2 PCSK5 MDM4 ALPK1 CDK14 ANO3 RXRA NEO1 ZNF37A B3GLCT PGAM2 WDFY3 INSRR NFAT5 ZNF462 IL17RB LRRC8A PRKDC SYNE2 SCART1 DCAF10 NOMO2 UGGT1 ZEB1 SENP2 GAB1 PHKB SYT1 FBN1 ZMYND11 MGRN1 HAS2 ZBED3 ZNF292 ZC3H11A AFF1 SORD MALT1 DHX35 PTPDC1 SLC2A14 ZNF699 KIF14 RPTOR CTDSPL2 CNST NF2 PFKM MTMR9 KIF11 TLR3 BBX ABCD2 RASAL2 RUSC2 ZEB2 POLR1A RAB43 MBNL2 NKTR PHACTR1 ZNF382 USP37 ABI2 SHROOM4 VCAM1 ZBTB16 GCNT4 ATP10D KRABD2 RBM25 FUBP1 REL URB1 GPHN ADAMTSL4 APLP2 ADARB1 CSNK2A3 LEPR RORB HERC1 MATR3 ITGA6 REV3L FLVCR2 ZSCAN23 DNAH1 USF3 TRAPPC10 ERCC6L2 GTF2I PIKFYVE MAGED1 VPS13D QRSL1 METTL15 HERC6 HIVEP2 NIPBL RGP1 CMYA5 ACER2 RAP1GDS1 CD302 DENND2C MAN2A1 AHCYL2 SHOC2 TET2 SCN7A EXOC4 DOCK11 NCOA3 METAP1 SAMD8 SEC24B MED13L EP400 TRIB2 ATAD2B DNAJC3 MINDY2 IPO9 ZBTB26 STIM1 FOSB GSTCD LRRK1 UGCG FAM20B IKZF2 ABCC1 PLAGL2 JAK2 GAPDHS ARHGAP5 LAMA2 NUP107 UVSSA WASF3 RB1 CHAD RIN2 ARL13B LUZP1 TRIM56 TNFRSF1B PCDH19 HMGA2 CD37 PLCG1 POLA1 NNT PPM1L CLEC16A TNXB CBL FNDC3B NEK7 PLCB1 CCDC18 UHRF1 PLEKHA5 RC3H2 LARS2 EME2 CEP295 ZNF460 SACK1G DICER1 SRRM2 PAPPA ANTXR1 RAPGEFL1 MINK1 NR2F2 ATP2B4 SZT2 HOMER1 BTAF1 CNOT6 DDX46 CAPN15 PRTG NFATC3 COG6 CHST11 SLC24A1 ARHGAP23 ANKRD50 GP1BA RASSF3 PTAR1 ERBIN TTF2 ZNF426 ROCK2 WWC2 MED1 PTPRF P2RY1 ZFHX4 CARF MPDZ TRIOBP FNIP2 SLC26A1 P2RX1 FMNL2 SCN8A AKAP13 SCTR KCNB1 MON2 FTO CTIF UBIAD1 TANC1 TCF12 NUDT4 FUBP3 NCOA1 VCAN ZNF484 LCOR CCR7 OSBPL9 ZNF827 KIF1B MAST2 LASP1 PLEKHA1 STXBP1 GTF3C4 ERCC4 CRTC3 PHC1 SLC12A2 PTK2B RFFL DNAJC5 ZNF808 RIF1 SGSM2 UNC13B ZNF618 CASC3 TBC1D1 ZNF432 MLXIP MYSM1 PPME1 TEAD1 ATP11A SGIP1 HSD17B12 HACD2 CAPZA1 PCDHGB5 CFAP126 UVRAG WDR43 MOB1A PDE5A PPP2R5E TTN BCL6 CDKAL1 SLC8A1 OVCH1 FRRS1 TTLL7 DIP2A CYB5R5 PCCA SASH1 ARHGAP11B ABAT ITPR3 TIPARP KLHL20 SPIDR MEGF8 KCNQ3 INVS PPP2R3A DUSP18 SYNE3 XYLB ZNF347 BICC1 IL18BP NFATC2IP KAT6B AKAP11 MBTPS2 HACD3 MED12 TANC2 ZNF736 DNM2 ZNF852 UBR4 IRAK3 USP8 FBXW8 FNDC3A CCDC88A PPFIBP1 CLMP CSRNP3 BMPR2 MMP16 NBEA FLG VEZT ACSS3 GGTLC2 ZC3H12A HELZ ALDH1L2 HELB CIITA SUFU PYROXD1 UBXN2B SLIT2 PCDHGA10 CHD9 EDRF1 ITCH GATAD2A MYO5A EIF5 MYLIP MAPK8IP3 DOCK5 FGFR3 TNRC6B ZNF778 DAPK1 APAF1 PTPRM THSD4 PDE7B KIRREL1 CEP126 PCDHGA11 FBXL7 MTF1 ATRX ITGB3 PPFIA1 TRIO INPP4B TREH ZNF717 POLR3F HMGXB3 ZNF417 LMO7 IFT74 CERS6 SNED1 COL27A1 CYFIP2 MBD5 SREBF2 KIF26B SLC71A2 SPEN ADCY7 GANC ATP2C1 KBTBD7 PCNT IL1RAP UBN2 SENP6 SLMAP FOXK2 ZNF284 FOXN2 RAG1 RIMKLB TAOK1 ARID3A PRKCE ARHGAP44 SP4 RAB40C TM9SF2 OPA1 SRGAP2B DNAH11 CHD3 SMG1 AKAP9 NFKBIZ GPR75 ENPP1 CDC14A INCA1 SLC7A2 ZFP41 TRIM2 MYO5B PMS1 HIPK3 SWAP70 NSD1 ENTPD5 TLR6 CYP7B1 NFIX ARFIP1 SYNGAP1 TGFBR1 N4BP2 SMC4 PEX5L POLK TAF1 KLF8 MDN1 GALNT10 GAPVD1 CHST15 UBE4B EIF2AK4 CD46 CLSTN2 IGF1R IGSF6 DOP1A PAK2 IPO11 SGMS2 RNF111 IL17RA GPR135 CAB39 PIAS1 RBM10 CLDN18 SPIN1 SLC36A1 GGNBP2 ZNF225 FCHO2 EVC SPECC1 GULP1 NCAPD2 RBM5 PKP4 TMEM181 FBXL13 BTBD8 LONP2 COL8A1 PLEKHM3 AP4E1 HS2ST1 RALGAPB DAAM2 PCYT1A DISP1 HSPG2 RALGPS2 CEP350 CDYL2 MLLT6 TIAM2 KCNIP4 RARA ROR1 GLIS2 FLACC1 VPS13B PRKACB EPN2 HGSNAT PVR GALNT4 RAI1 LRTOMT ZNF623 COL3A1 SEMA4G MACF1 AP2A1 MLLT10 SON ZSWIM6 FNBP1L IL13RA1 XIAP TBC1D15 C15orf62 ZFP3 ZYG11B POLR2A ODR4 TNKS MXRA5 ITGA1 PHF8 NR2C2 ZNF765 NLN SLC30A6 BMPR1A MAGI3 TMEM135 PRG4 IARS2 UBE3C MARS2 EIF4G1 NCR3LG1 SRGAP1 BCAS3 CNNM4 ZNF791 XPOT NSUN3 PKN2 DESI2 CBR4 FPGT-TNNI3K ZNF221 DCDC2B PDE3A H3-4 DCAF17 TICRR RBM14-RBM4 UTRN ARHGAP42 RALGAPA1 ATP11B CFLAR EGFR NHS RNF2 ATP9B BCR TBCD KMT2C MIB1 DYNC2H1 HSPA4L MARK3 ITGA2 ARIH1 GLCE BAZ2A TMEM132B AHNAK FARP2 INHBA KIF2A MAPK14 PAFAH1B1 OXR1 TXNDC5 BIVM-ERCC5 MCU AGO2 MT-ATP8 AKAP12 ZNF841 PSMB7 CCNF SIK2 PLCXD3 SLC30A4 TNC TRHDE ARFGEF2 PPFIA4 EDA2R BIRC6 SCP2 CCDC39 SLC16A2 COL18A1 CARMIL1 UBR3 IMPG1 BLTP1 TET3 JARID2 CDH13 TG CNTLN MSH3 TTBK2 BDP1 LDLR ZKSCAN8 RHOBTB3 FIGN UST L3HYPDH PHF20 CCNYL1 GREM1 FOXP4 LRP1 CUX1 RPS6KB1 OR2A1 DLAT GATC EHMT1 ZNF454 INPP5F ITGA4 RFC3 PTPRG GALNT7 BICD1 IQGAP3 AMER1 EEA1 AK4 GFM1 CSPP1 TTC3 MSMP RAD54L2 ABL1 ZNF594 SUN1 ZNF611 DZIP3 MGAT5 ZNF142 UBA1 SARM1 CCSER2 PEAK1 ERV3-1 CDK15 PALM2AKAP2 FAT1 AFDN IPO7 SPTLC3 DDI2 ITPR1 NFKB1 NOTCH1 SLC30A7 ABCC10 HSP90B1 TMTC2 AFG2A TBC1D31 VPS13A PCDHGB6 USP25 TRIM66 RASA2 PTBP1 ZNF141 BDKRB2 GTPBP1 PLEKHH2 CADM3 PLCL2 MBNL1 RHOT1 KIF20B TPCN1 MSRB3 CACNA1C AFF4 ROS1 EPB41L1 DCUN1D4 RCAN3 PSD3 SLC9A8 EDNRA PCDHGB4 FLRT2 MAP1B TAB2 MTR ARHGEF12 TTC17 RNF169 MAP2 COL5A1 ENC1 PNPLA3 TMED8 MTREX AGO3 BEND3 CREBRF EDEM3 OAS3 TTC27 CYP2D6 TCF7L1 BMP2K STRIP2 WNK1 HCAR1 GUCY1A2 PCDHGB3 SPTBN1 RAB31 PDHX DCAF6 CPEB2 ZNF398 BTRC ADAT1 COL12A1 MRTFB NAV1 ZNF318 ARID2 SF3B3 NLGN1 SNX29 AGPAT5 TLR4 SRGAP2C HS3ST3B1 DDR1 PPTC7 KLF7 CPS1 ZBTB37 TRAK1 KCTD16 CEP97 BEND6 CEMIP KAT6A IGF2R DLG3 ZMYM2 SLC39A14 CCAR1 PTPRQ PBX1 CDC73 POMK HERC3 CARD14 CHD2 PLCE1 TMOD3 MT-ND4L AP2B1 ANKRD26 EIF2AK2 AXL PODN TNPO1 ANKRD42 NAV2 PLIN1 SH3BP2 SEMA3F STIM2 SULT1B1 DNM1L OSMR LDLRAD3 TTLL5 PHF2 TAF4B CRIM1 ZNF70 KDM5A SLC30A9 COL25A1 GPC6 BRCA2 GAN ARHGEF10 COL4A2 ARHGAP10 SPON1 HIF1A PAPLN MEIS1 LTBP1 MSH6 RCOR1 PDZD8 NSF IHO1 HIPK2 ZNF654 APC NME9 NOMO3 NEU3 MGA NOTCH2 ZBED6

Column: Supplementary_Data3.xlsx-UpGO2Gene-Symbol; Supplementary_Data3.xlsx-UpGene2GO-QuerySymbol
Caption: regulatory factor 1, mediator complex subunit 12 and bone morphogenetic protein receptor type 1A (**Table SIII**)  Supporting Data
Genes (970): FLRT2 RNF111 SLC36A1 LDLRAD3 PCDHGB6 DLG3 KCNB1 SGMS2 ZNF70 FBXL13 CDK15 CYP19A1 COL27A1 AP2B1 INPP4B ATP6V0A1 SACK1G ARHGEF10 ZBED3 GPC6 GSTCD SPIN1 CRACR2A SNED1 KCNRG CCSER2 ZNF484 FRRS1 AMER1 IGF2R RPS6KB1 IFT56 RALGAPA1 SUN1 WRN TM9SF2 DNM1L ZFYVE9 ARL13B ZFHX4 LRTOMT ABCC1 COL5A1 ENPP1 SACS RPGRIP1L MED13L CEP295 SRRM2 MTMR9 CBR4 VEZT UBN2 AHCYL2 RALGAPB HELB RALGPS2 BMP2K UBE4B ID4 MACF1 MTR ERC1 TRHDE FOXK2 RNF213 CBL RFFL DOCK1 KDM1B NEK7 SPECC1 ZNF844 SUFU ZNF292 SPTBN1 FOSB JMY SLC8A1 PHF20 SAMD8 PPP2R3A CCAR1 TMEM181 VCAN PCNT CACNA1C WWC2 WDFY3 MAPK8IP3 PHACTR1 MALT1 GP1BA KIF23 STXBP1 FBN1 HIPK2 DYNLT2 RFX7 THSD4 TRIOBP SYNE2 KMT2E ZNF41 GCNT4 TANC2 CHD7 OVCH1 SLC2A14 BCL6 PCDHGB2 MAN2A1 ZNF611 AHR HSD17B12 AGPAT5 TG XPOT GAN IPO7 ZNF221 INPP5F RNF11 IRAK3 HMCN1 CASC3 CHST15 VCAM1 NCOA1 BICC1 ZNF284 DIAPH2 ATF6 CDKAL1 ADARB1 NFIX ASXL2 NUP107 MAGI3 AFDN PYROXD1 CLCN5 PTPRQ KNL1 RNF2 PRG4 MBNL1 CTDSPL2 MAP3K20 ZBTB26 NOMO2 SLC30A6 PLCG1 CPEB2 ZNF618 PHC1 PRKCE ADAMTS12 EDEM3 NPAS2 SORD BEND6 PRKDC KIF20B TTBK2 PHF2 PDE4DIP SLC26A1 ATM SH3BP2 NCR3LG1 ARHGEF12 TNKS2 POLR3F PHLDB1 PCDHGB5 JAK2 FUBP1 TRAPPC10 UBIAD1 SEMA4G ZNF765 NR2F2 DUSP18 COL3A1 COL25A1 LEPR BRPF3 ATRX TRIM66 CTIF XIAP PLCB1 MICAL2 ATP7A SIK2 BBS9 RBMS3 ASB7 ERLIN2 ARHGAP23 POLA1 RIMOC1 ATP11B JAM3 AFF4 CCDC18 SLC30A4 SP4 AKAP7 SLAMF8 CNNM4 KRABD2 CARMIL1 UGCG UBA1 FARP1 WNK1 ZNF37A PPFIA4 CYFIP2 CMTM1 PSD3 SYT1 UVRAG TRIB2 ARID2 GAB1 DNM2 CARD14 STIM2 PHKB GALNT7 EP400 AP2A1 FNBP1L SEMA3F PDXDC1 FAM120B ARHGAP5 SCD VPS13A KIF2A XRN1 ARHGAP42 ZMYND11 ARIH1 CCNF SPTLC3 ZFP41 CRIM1 KLF8 TRIM24 SHROOM4 EIF4G1 KIF27 ZBTB37 PRKACB MAPK14 TMTC2 ZYG11B MT-ATP8 ZNF623 ZNF717 METTL15 PEX5L NAA16 VPS13D RAPGEFL1 BBX TRIO CD302 ZNF791 PAPLN KIAA0586 IGF1R CADM3 LDLR ZNF432 TBCD SLMAP SYNE3 CUX1 ANKRD50 RNPC3 TIPARP FOXP4 BTBD8 MON2 RAD54L2 SCART1 PDZD8 PCDHGB4 MAPKAPK2 AFF1 ACER2 POMK MSH3 NNT SRGAP2C ZFP3 ZEB1 PKP4 P2RY1 ATP9B ATP10D MED12 SAMD4A SOAT1 OSMR GATAD2A GIGYF2 ATRN PDE5A IMPG1 SENP6 ZMYM2 RGL1 TSSK4 KMT2D ITGA2 ZBED6 KDM5A CLDN18 ZNF638 SHOC2 AK4 MZF1 ZNF594 OSBPL9 ZSWIM6 FLG ARHGAP44 TTF2 CEP350 FNDC3A OAS3 TAF1 PALM2AKAP2 ARID1B E2F7 PLEKHM3 TMEM132B GAPDHS TRIM2 TTC17 UBE3C MXRA5 MPDZ EIF2AK4 WDR43 SLC24A1 SLC12A2 B3GLCT ZFC3H1 MARS2 AGO2 CD46 PBX1 TEAD1 CCR7 DOCK11 USP37 IKZF2 FIGN COL12A1 MSRB3 KCNQ3 TLR6 ZSCAN23 ATP2B4 HOMER1 CCDC88A PAK2 ZNF398 ABHD2 XPO4 ITPR1 SLIT2 ZNF225 AKAP11 NFIA L3HYPDH LRP1 QRSL1 SPIDR SRGAP1 PTAR1 UBR7 ZNF382 TICRR PCDHGB3 OR2A1 TET3 NLGN1 HS3ST3B1 OPA1 PPFIBP1 DOCK5 TBC1D1 RPTOR RIMKLB TANC1 KIF1B EME2 ABL1 ZNF570 NLK H3-4 TBC1D15 MEGF8 CDC73 CRTC3 HERC1 TMEM135 TCF12 FBXW8 PIKFYVE BIVM-ERCC5 ABTB3 RHOBTB3 ACSL3 PCDH19 TNRC6B ENC1 CYB5R5 CPS1 GALNT10 KLHL20 NBEA MSMP FBXL7 GTF3C2 SOX5 ITPR3 ROCK2 ARFIP1 MLLT10 COL18A1 RBP5 PEAK1 GALNT4 FPGT-TNNI3K DCAF17 CNST NEO1 RB1 ITGA4 IQGAP3 PPP2R5E RAP1GDS1 EVC UHMK1 TPCN1 FLACC1 ANO3 EEA1 PPP4R2 FCHO2 MSI2 ADGRE5 EIF5 RAG1 MT-ND5 PVR ZNF597 ZMIZ1 LONP2 ABCD2 STRIP2 PPFIA1 PTBP1 SRGAP2B RASAL2 HSDL2 FNDC3B ABI2 ZNF134 ZEB2 HGSNAT CEP97 FOXO3 RABGAP1 HERC3 PPTC7 ARFGEF2 CASP10 PDE3A UNC5B ZBTB16 GGTLC2 DCDC2B FAT1 NAV2 FAM20B POLK IL17RB GREM1 COG6 RC3H2 SMG1 LAMA2 KAT2B FLVCR2 FMNL2 MYSM1 AFG2A NUDT4 RASA2 TIAM2 ITCH SRCAP PTPDC1 BIRC6 UVSSA GTF2I TRAK1 PTPRG GGNBP2 HIPK3 MDN1 TET2 DYNC2H1 NLN PRKCA MTF1 MGRN1 ITGA6 SCP2 DIP2A SGSM2 PTPRM AKAP13 ODR4 AXL NAV1 N4BP2 HIVEP2 IARS2 SLFN5 ARHGAP10 MGAT5 NCAPD2 HACD3 CMYA5 PAPPA NFKB1 ABAT MDM4 DDI2 MRTFB NR2C2 MARK3 TLR3 BLTP1 DIP2B BRCA2 KIF11 DCAF10 RCOR1 CNTLN CHD6 PPM1L ZNF852 WASF3 EPN2 LTB4R2 PLIN1 HAS2 POLR2A PAFAH1B1 ATP11A IL13RA1 PPME1 TRIM56 ARHGAP32 CD2AP GPHN SPAG17 BICD1 DST RBM25 DLAT TMED8 USP20 CLMP PLEKHA1 NRIP1 ZNF462 ROR1 PTK2B DCUN1D4 TCF7L1 ASB16 LUZP1 ZNF426 NOTCH1 SLC30A1 APC BDP1 TMOD3 CEP126 PDHX CHD2 TNC ZKSCAN8 MARK2 ALPK1 FARP2 BCAS3 BCR SWAP70 SMC4 RIF1 HSPG2 ARHGAP11B PTGFRN ERCC4 ALDH1L2 PANK3 EDRF1 AOC3 PFKM CHD9 MLLT6 SLC39A14 RGP1 FOXN2 UHRF1 NOTCH2 CLSTN2 ZNF347 CLEC16A ZC3H11A INCA1 ERBIN RORB TNXB NF2 SZT2 PNPLA3 MIB1 IPO5 GPR135 UNC13B FGFR3 RBM10 PRTG TXNDC5 P2RX1 CAB39 FUBP3 GLCE RNF125 LCOR MED1 LASP1 PIAS1 HIF1A APLP2 TTC21B ZNF736 PTPRF ADCY7 CAPN5 CAPN15 KLF7 KAT6B IFT74 TLR4 AHNAK CDK14 ADAT1 PCDHGB7 FTO CFAP126 CD37 NEU3 PDE7B INVS MBD5 NOMO3 MYLIP CAPZA1 RUSC2 SENP2 MBTPS2 ADIPOR2 PCSK5 LRRC8A GTPBP1 BTAF1 PSMB7 TAS2R5 FITM2 ARID3A NFATC2IP USP25 SULT1B1 MINK1 ABCC2 COL4A2 SOS1 DDX46 ZNF493 TREH IL17RA DNAH11 NCOA3 ENTPD5 XYLB ATP2C1 PCCA APAF1 CERS6 AKAP12 WIPF2 ROS1 PCYT1A KIF26B MYO5A ZNF841 PLCL2 VPS13B CIITA SREBF2 CCNYL1 MLXIP NFATC3 ZNF808 ZNF699 SF3B3 MGA AKAP9 ZNF142 GHR CSRNP3 REV3L DESI2 IPO9 GUCY1A2 CSPP1 GTF3C4 SLC9A8 MOB1A ZNF318 AGO3 GOLGA4 DZIP3 RIN2 MAP3K3 PCDHGA10 HERC6 SUZ12 SEC24B PODN DAPK1 LTBP1 INHBA UBXN2B ITGA1 ATG16L1 SLC30A7 LARS2 BDKRB2 MINDY2 PLCE1 CDC14A UST RARA METAP1 MAGED1 HS2ST1 CFLAR TTC3 CSNK2A3 SPON1 KSR1 CNOT6 ZNF654 ITGB3 NSUN3 BEND3 NIPBL INSRR PCDHGA11 LRRK1 MAST2 ACSS3 TCF7L2 CYP7B1 KIRREL1 SLC71A2 COL8A1 ANTXR1 KLHL2 EXOC4 SASH1 SYT14 NME9 SYNGAP1 GULP1 EIF2AK2 TNFRSF1B HELZ ZC3H12A BMPR1A ZNF518A RAB31 CARF LMO7 HSPA4L KIF14 DNAJC3 SNX29 NSD1 TNKS TNS2 TTC27 RBM14-RBM4 DHX35 NFKBIZ SCN8A PPP2R5A CDH13 GATC FRAS1 KDM7A SCN7A FNIP2 PHF8 CDYL2 SGIP1 DDHD2 ERV3-1 NSF PLCD4 MSH6 RAB40C BAZ2A RXRA DENND2C SLC7A2 DISP1 SARM1 CHAD GANC MATR3 NFAT5 PLEKHA5 TTLL7 DNAH1 IHO1 TTN DDR1 STIM1 CHD3 C15orf62 CYP2D6 CREBRF POLR1A TAB2 GFM1 ZNF827 UBR3 NHS SON FAT4 TTLL5 TAF4B IL1RAP RBM5 HACD2 MT-ND4L DNM1 IL18BP PLAGL2 EDA2R MAP2 JARID2 HMGXB3 USP8 ZNF417 RASSF3 IGSF6 MCU OXR1 KCTD16 RNF169 HCAR1 UBAP1 GPR157 PKN2 RCAN3 HSP90B1 IPO11 CCDC39 NKTR MBNL2 AP4E1 DAAM2 CHST11 USF3 RFC3 BTRC SPEN ANKRD26 ZMYM4 MMP16 ANKRD42 BAZ2B EHMT1 CA5B TGFBR1 GAPVD1 GNG2 EPB41L1 PGAM2 MAP1B DCAF6 TAOK1 CAMSAP2 DOP1A MTREX TNPO1 ABCC10 EDNRA PLCXD3 ADAMTSL1 GLIS2 REL SCTR URB1 ZNF454 DNAJC5 BSN ATP8B2 ZNF141 TPCN2 KAT6A GLS2 ZNF460 ADAMTSL4 BMPR2 ERCC6L2 MYO5B CEMIP RHOT1 TBC1D31 EGFR MEIS1 UBR4 DICER1 CTNNA1 KBTBD7 RAI1 PMS1 SLC30A9 GPR75 ATAD2B HMGA2 KMT2C ZNF778 KCNIP4 UGGT1 SLC16A2 RAB43 TBC1D14 UTRN PLEKHH2
